Source: Rummagene, which extracts columns of genes from supplementary tables. Genes are given as human symbols even where the study used another organism, and not in the table's order.

Genes (5): PTEN, RRM1, TOP2A, TUBB3, TYMS
Column: ol-17-06-5469.nxml--Unnamed_0
Caption: TOP2A (OR, 14.846; P<0.001) gene expression levels were independent risk factors for higher RS (**Table V**)  Univariate binary logistics regression analysis of chemotherapeutic efficacy- related target genes with 21-gene recurrence scoreChemotherapeuticefficacy-related target genesTYMSRRM1TUBB3TOP2APTEN

Paper: PMC6507352
